Paper: PMC3292584
Source: Rummagene, which extracts columns of genes from supplementary tables. Genes are given as human symbols even where the study used another organism, and not in the table's order.

Column: 1471-2164-12-611.nxml--Gene_symbol
Caption: patients with active TB [37], were selected for real time qRT-PCR analysis. These were CASP**1**  Gene expression fold-changes between M.bovis-infected (n = 8) and control (n = 8) based on microarray and real time qRT-PCR analysesCASP1CD83CTLA4DEFB10IFNB1IFNAR1IFNGIFNGR1IFNGR2IL1AIL8IL15JAK1KIR3DS1MYD88PTPN2STAT1STAT2TLR3TLR4TREM1TYK2TYROBP
Genes (22): CASP1, CD83, CTLA4, CXCL8, IFNAR1, IFNB1, IFNG, IFNGR1, IFNGR2, IL15, IL1A, JAK1, KIR3DS1, MYD88, PTPN2, STAT1, STAT2, TLR3, TLR4, TREM1, TYK2, TYROBP
